Paper: PMC7028436
Gene lists read by software from the paper's tables and supplementary files (Rummagene). Names were converted to human gene symbols, whatever the organism studied; row order is not kept.

Column: bsr-40-bsr20191139.nxml--Unnamed_6
Caption: the lncRNA cis-regulated target genes within 100 kbp upstream and downstream of the lncRNA (**Table 3**)  Differentially expressed lncRNAs and differentially expressed target mRNAsGene_nameZNF865U2AF2ZNF580IGHG4IGHG2IGHA1IGHG1CCT5CMBLNPDC1DPP7ENTPD2SAPCD2
Genes (9): ENTPD2 U2AF2 ZNF580 CCT5 DPP7 CMBL SAPCD2 NPDC1 ZNF865
